Source: Rummagene, which extracts columns of genes from supplementary tables. Genes are given as human symbols even where the study used another organism, and not in the table's order.

Genes (6): CCK, GRHL3, GRP, GRPR, NPR1, TACR1
Column: v1.xml-Table_2-Marker

Paper: PMC5891508
